Paper: PMC11704414
Source: Rummagene, which extracts columns of genes from supplementary tables. Genes are given as human symbols even where the study used another organism, and not in the table's order.

Column: evae274_supplementary_data.pdf-201-Gene_Symbol
Genes (47): ACTN1, ANXA2, ATP5F1A, ATP5F1B, CLTC, COL12A1, COL1A1, COL1A2, COL6A2, COL6A3, DSG1, DSG2, DYNC1H1, EPRS1, FBN1, FLNB, FN1, GAPDH, GC, HSP90AB1, HSPA2, HSPA8, ITGB4, KRT15, KRT23, LAMA3, LAMB2, LMNB1, LTA4H, MARS1, MATN1, MATN4, PAPLN, PKM, PKP1, PKP3, PLEC, PLS3, POSTN, PPL, SPTBN1, TLN1, UBA1, VAT1, VCL, VCP, VIM

Column: evae274_supplementary_data.pdf-202-Gene_Symbol
Genes (56): ACTG2, ACTN1, ALDH2, ALDOA, ANXA1, ANXA2, ANXA5, ANXA6, ATIC, ATP5F1A, ATP5F1B, CLTC, COL12A1, COL1A1, COL1A2, COL6A2, COL6A3, DCN, DPYSL3, DSG1, DYNC1H1, EEF1A1, ESYT1, FBN1, FLNB, FN1, GAPDH, HNRNPK, HSP90AB1, HSPA2, HSPA8, HSPD1, IDH1, KRT15, LMNB1, LTA4H, MDH2, MYH10, NPEPPS, OGN, P4HB, PDIA3, PKM, PKP1, PKP3, PPL, SFN, SPTBN1, TLN1, TRIM29, UBA1, VAT1, VCL, VCP, VILL, VIM

Column: evae274_supplementary_data.pdf-203-Gene_Symbol
Genes (76): ACTN1, ACTN2, ACTN4, AHNAK, ALDOA, ALDOC, ANXA1, ANXA2, ANXA5, ASPN, BGN, CFL1, COL12A1, COL1A1, COL1A2, COL6A1, COL6A2, COL6A3, COL7A1, CSRP1, DCN, DSP, DUSP14, EEF1A1, EEF2, EIF5A, ENO1, FGG, FLNA, GAPDH, GSN, HNRNPA2B1, HNRNPUL2, HSPA2, HSPA5, HSPA8, HSPB6, JUP, LGALS1, LMNA, LUM, MPZ, MSN, MYH9, OGN, P4HA1, P4HB, PDIA3, PGAM1, PGK1, PKM, PKP1, PKP3, PLEC, POSTN, RPL19, RPL4, RPL8, RPS13, RPS14, RPS15A, RPS17, RPS3A, SERBP1, SERPINH1, SFN, TNC, TPM1, TPM3, TRIM29, TUBB4B, TUBB6, UBB, VCP, VDAC2, VIM

Column: evae274_supplementary_data.pdf-204-Gene_Symbol
Genes (109): AARS1, ACAA1, ACAA2, ACAT2, ACO2, AGT, AHCY, AHSG, AKR1A1, ALAD, ALDOB, APOA1, ATIC, ATP5F1A, ATP5F1B, AVIL, BLMH, CAP1, CCT3, CD44, CDH13, CFL2, CKB, CLIC1, COL18A1, CS, CTSD, DDX3X, DPYSL3, ECM1, EIF3A, EIF4A1, EIF4A3, ELAVL1, ENDOD1, ETFB, F13A1, FGB, FKBP9, FSCN1, GDI2, HNRNPA1, HNRNPA3, HSP90AB1, HSPA9, HSPB8, HSPG2, IDH2, ILF2, IQGAP1, ITIH2, KCTD12, LAMC2, LDHB, LMNB1, MATN4, METAP2, NDRG2, NID1, NUCLEOLIN, PARK7, PLD3, PLS3, PPIA, PPP1CA, PRDX5, PTMS, QDPR, RAB14, RBMX, RPL10A, RPL11, RPL12, RPL13, RPL13A, RPL18, RPL21, RPL24, RPL3, RPL32, RPL34, RPL35, RPL35A, RPL36, RPL6, RPL9, RPS16, RPS19, RPS2, RPS26, RPS6, RPS7, RPS8, RPSA, S100A11, SERPINB5, SERPINH1, SOD1, ST13, SUOX, TAGLN2, TGFBI, TLN1, TPI1, TTLL12, VTN, WDR1, YWHAE, ZNF185

Column: evae274_supplementary_data.pdf-205-Gene_Symbol
Genes (76): ALDH2, ARHGDIA, ARHGDIB, ASCC3, C1QBP, C9, CAPG, CAPZA1, CAT, CCT4, CD9, CLNS1A, CSDE1, CTSA, CTSK, CTTN, DIAPH1, DPYSL2, ECHS1, EEF1D, EEF1G, FBL, FBN3, FUBP1, FUS, G6PD, GANAB, HEXA, HNRNPU, HSD17B4, HSPD1, HTATIP2, KHDRBS2, KIF20B, LAMA3, MAPK3, MDH1, MGST1, MLF2, NACA, NDUFA13, OPHN1, PABPC1L, PAPLN, PCOLCE, PEBP1, PKLR, PLBD1, PLG, PMVK, PSMA1, PTX3, RACK1, RNF39, RPL10, RPL14, RPL15, RPL18A, RPL23, RPL5, RPL7, RPS10, RPS21, RPS27, RPS28, RPS5, RTN3, TALDO1, TNN, TXNRD1, USP7, VCL, VPS35, YBX1, YWHAG, YWHAH

Column: evae274_supplementary_data.pdf-206-Gene_Symbol
Genes (56): ACTC1, ACTN2, ACTN3, ACTN4, AHNAK, ALDOA, ANXA2, ATP2A1, ATP2A2, ATP5F1B, CKM, COL12A1, COL1A1, COL1A2, COL6A1, COL6A2, COL6A3, DCN, DES, DSP, EEF1A2, ENO1, ENO3, FHL1, FLNC, GAPDH, GPI, HSPB6, JUP, LDB3, MYBPC1, MYBPC2, MYH15, MYH7B, MYL1, MYOM1, MYOM2, MYOZ1, NEB, PGAM2, PGK1, PGM1, PKM, PKP1, PKP3, PLEC, PYGM, TNNI2, TNNT3, TPI1, TPM1, TPM2, TPM3, TPM4, TTN, VIM
